Paper: PMC4003391
Gene lists read by software from the paper's tables and supplementary files (Rummagene). Names were converted to human gene symbols, whatever the organism studied; row order is not kept.

Column: NIHMS58073-supplement-Supplementary_Text_and_Figures.pdf-16-AvDB10
Caption: (approximately 64-fold coverage of the whole genome) with an average length of 50 bp (**Supplementary Figs. 1**)
Genes (7): BMP4, BDNF, BMP3, BMP8B, BMP1, BMP2, BMP5

Column: NIHMS58073-supplement-Supplementary_Text_and_Figures.pdf-16-IL8A
Caption: (approximately 64-fold coverage of the whole genome) with an average length of 50 bp (**Supplementary Figs. 1**)
Genes (11): IL22, IL10, INHBA, IL12B, IL17D, IL13, IL19, IL17A, IL12A, IL18, IFNL2

Column: NIHMS58073-supplement-Supplementary_Text_and_Figures.pdf-18-CCL23
Caption: (approximately 64-fold coverage of the whole genome) with an average length of 50 bp (**Supplementary Figs. 1**)
Genes (8): CD40LG, CCR7, CD4, CCL24, CD8A, CSF1R, CD3E, CD44

Column: NIHMS58073-supplement-Supplementary_Text_and_Figures.pdf-18-NLRC3
Caption: (approximately 64-fold coverage of the whole genome) with an average length of 50 bp (**Supplementary Figs. 1**)
Genes (8): NRG2, TAP1, NRG3, PDGFD, NODAL, TAP2, PGF, NLRC5

Column: NIHMS58073-supplement-Supplementary_Text_and_Figures.pdf-19-CXCL13L2
Caption: (approximately 64-fold coverage of the whole genome) with an average length of 50 bp (**Supplementary Figs. 1**)
Genes (11): EFNA1, FGF10, EPO, RIGI, FGF13, DHX58, FGF12, FGF8, EGF, CXCL14, FGF9

Column: NIHMS58073-supplement-Supplementary_Text_and_Figures.pdf-19-TLR3
Caption: (approximately 64-fold coverage of the whole genome) with an average length of 50 bp (**Supplementary Figs. 1**)
Genes (10): TLR5, TNFSF4, FASLG, TLR4, TRG, TLR7, TNFSF11, TRA, TRD, TNFSF10
